Paper: PMC4510000
Gene lists read by software from the paper's tables and supplementary files (Rummagene). Names were converted to human gene symbols, whatever the organism studied; row order is not kept.

Column: supp_gr.179044.114_Supplemental_Tables.xlsx-ST12-Unnamed_5
Caption: Supplemental Material
Genes (23): ABT1, ACTG1, COPS7B, CTC1, EPN2, FCGR2A, GSTCD, HAGH, IL1RN, KDELR3, MPZL1, NME1-NME2, PRSS16, SELENOH, SLC44A1, SNAP47, SSBP1, TGDS, TGS1, TMEM69, TOP3B, TOR1AIP1, TSEN15

Column: supp_gr.179044.114_Supplemental_Tables.xlsx-ST13-Unnamed_5
Caption: Supplemental Material
Genes (28): ABCA4, ACTB, APOL3, CEP250, CREB3L1, CREB5, GHITM, HSD3B7, IL1RN, IRF2BP2, KIFC3, LZTS2, MAP7D1, MED26, METTL2A, PCF11, PDE4DIP, RAI1, RHOC, RRM2, SKOR1, SPTB, SPTBN2, SRSF3, TFAM, TFCP2, TSPAN1, XPO1

Column: supp_gr.179044.114_Supplemental_Tables.xlsx-ST14-Unnamed_5
Caption: Supplemental Material
Genes (5): ABTB3, ANKRD23, EDN1, HBG1, HBG2

Column: supp_gr.179044.114_Supplemental_Tables.xlsx-ST15-Unnamed_5
Caption: Supplemental Material
Genes (9): CEP72, CSRNP3, DRC4, HBG1, HBG2, NAP1L1, PNRC1, SKOR1, VEGFC

Column: supp_gr.179044.114_Supplemental_Tables.xlsx-ST24-Unnamed_5
Caption: Supplemental Material
Genes (79): AAR2, ACTRT1, ALDH16A1, AMD1, ANGPTL8, ARFGAP3, ARHGAP26, ARID1B, ARRDC2, ASPNAT, ATIC, BUB3, C10orf90, C5orf22, CABCOCO1, CAPN2, CARD6, CDC42BPA, CFAP221, CFAP251, CR1L, CUX2, CYFIP2, DENND6A, EIF5, ETV4, EVX1, FOXO1, GALNT17, GPT2, HMGA2, IL1RN, INPP5D, KIF24, LAMB1, MICAL3, MOB1A, MZT1, NRXN3, NSG1, NTRK3, NUAK1, PDCD7, PGAM1, PJA1, PLA2G5, PPM1D, PTPN1, PUS7, RAB11FIP4, RASSF5, ROBO1, RPA4, RRAGC, SAMD4A, SCAP, SLC29A3, SLC35F3, SMAD9, SMIM13, SMIM20, SMLR1, SOX4, SPMIP9, SPOCK3, SPRY1, SURF6, TET1, TIAM2, TM4SF5, TMC3, TMEM233, TPO, TRIO, UPRT, WSCD1, XYLT1, ZNF275, ZNF691

Column: supp_gr.179044.114_Supplemental_Tables.xlsx-ST25-Unnamed_5
Caption: Supplemental Material
Genes (71): ADAMTS8, ARHGAP36, ATF7IP2, B4GALNT2, BCOR, BEX3, BMP3, BRINP2, C1GALT1, C8A, CERT1, CMSS1, CRTC3, CSNK2A1, CYFIP2, DAPK1, DNAJB6, DOCK11, DRC3, ENAH, ENPP1, EPHA3, FAM78B, GLI3, GNG2, GPR37L1, HIVEP3, HPS1, HSD17B3, IL1RN, ISG20, KAT6A, KIZ, KLC1, LRP12, LRRC4B, MAP4, MATN1, MBOAT1, METAP2, MFAP3L, MPRIP, NEDD9, NR2C1, NR2F2, PAMR1, PBX3, PCMTD1, PRKCQ, RAB11FIP4, RBM33, RDH13, RFX8, RPL24, SAXO2, SESN3, SLC25A52, SLC35B4, SLC35H1, SNX7, SURF6, SYNE1, TFPI, TPRA1, TRABD2B, TUNAR, URB2, VSTM5, WDR11, ZIC1, ZNF267

Column: supp_gr.179044.114_Supplemental_Tables.xlsx-ST26-Unnamed_5
Caption: Supplemental Material
Genes (84): ACKR3, ACTL8, ARSA, BARHL2, BBOX1, BCHE, BRINP2, C10orf105, CDK14, CEACAM16, CHERP, CKB, CLXN, COL18A1, COPRS, CUL1, DAB1, DACH1, DHRS3, DNAI3, DNMT3A, ERCC1, FAM53B, FBLN2, FBXL14, FMO1, GADD45A, GNG4, H3-3A, HBG1, HLX, HS3ST3A1, ID2, KAT6A, KDM4B, KHDRBS1, KIAA1210, KIF14, KLF15, LAMC1, LEPROT, LPP, LRRC27, LRRIQ3, LYPLAL1, MAPK9, METTL21C, METTL24, NHLH2, NKX6-2, NSDHL, OXR1, PBX1, PGBD5, PLPP3, PNPLA7, PRPF3, RAB11FIP4, RGMA, RORA, RSPO4, RUMY2, RYR2, S1PR1, SIPA1L2, SLC35F3, SNTG2, SNUPN, SOAT1, ST6GALNAC5, STX2, TBC1D2, TLE1, TM2D1, TMEM178B, TMEM184B, TPRA1, TPSD1, TPTE, TRABD2A, TSEN15, UBE2F, UNCX, ZMIZ1

Column: supp_gr.179044.114_Supplemental_Tables.xlsx-ST27-Unnamed_5
Caption: Supplemental Material
Genes (82): ABHD4, ABHD6, ADGRL4, AHCY, AKTIP, ARID5B, ARL6, ATPAF2, B3GAT1, B3GLCT, CALM2, CDH2, CFAP299, CFHR1, CNOT4, CUL7, CWC27, CYP26C1, DACT1, DCBLD2, EDEM3, FBXO5, FREM2, GFRA1, GLIS1, GPRASP3, GRAMD1A, GRP, HBG1, HBG2, HMGN2, IDI1, IL20RB, INHBA, INPP5B, KDM4B, KDM6A, KIF13B, LECT2, LHX5, LMNTD1, MED30, MEGF10, MERTK, MICU1, MLLT3, MMRN1, MRTFA, MTRFR, NEMP2, NLGN3, OXR1, PACS1, PALLD, PAMR1, PCDH15, PELI2, PRDM6, RGL3, RNF187, RNPC3, RPE65, RPGRIP1L, RYK, SACK1B, SAXO6, SCAF8, SCIN, SLC10A7, SLC38A2, SOX2, SUCLA2, SURF6, TCERG1L, THSD1, TKTL1, TMEM260, UBE2U, UCP1, URI1, YAE1, ZNF648
